Paper: PMC12037033 (part 1 of 2)
Source: Rummagene, which extracts columns of genes from supplementary tables. Genes are given as human symbols even where the study used another organism, and not in the table's order.

Column: pnas.2424070122.sd01.xlsx-GBM_GeneExpressionMatrix-Unnamed_0
Genes (1508): A1BG, AAGAB, ABCA1, ABCA5, ABCB8, ABCC1, ABCC8, ABCF1, ABCG2, ABHD15, ABHD16A, ABHD17B, ABL1, ABLIM1, ABLIM2, ABRACL, ABTB2, ACAA2, ACAP3, ACAT2, ACER3, ACOT7, ACTL6A, ACTR10, ACTR2, ACYP2, ADAMTS5, ADAP2, ADGRB1, ADGRF5, ADGRL2, ADGRL4, ADGRV1, ADI1, ADK, ADM, ADPRH, ADPRHL1, ADSS1, AEBP2, AFAP1L1, AFAP1L2, AFDN, AFG3L2, AGL, AGO3, AIF1L, AK4, AKAP12, AKAP5, ALDOA, ALDOC, ALG8, ALKBH2, ALKBH8, ALOX5AP, ALYREF, AMMECR1, AMN1, AMPH, ANAPC13, ANGEL1, ANGPT2, ANGPTL4, ANKRD12, ANKRD17, ANKRD28, ANKRD36, ANKRD37, ANKZF1, AP1G1, AP2A1, AP3S1, APBA3, APBB2, APLN, APOD, AQR, ARB2A, ARC, AREL1, ARF5, ARFGEF3, ARHGAP19, ARHGAP21, ARHGAP45, ARHGDIG, ARHGEF10, ARHGEF2, ARHGEF37, ARID3A, ARK2C, ARL2BP, ARL4C, ARL5A, ARMH4, ARRDC3, ARSL, ASPH, ASRGL1, ASXL2, ATAD3B, ATAT1, ATG7, ATP2A3, ATP2B2, ATP5MGL, ATP5PD, ATP8A2, ATP9A, ATRNL1, ATXN7L2, AUH, AURKB, B3GALT1, B3GAT1, B3GNT7, BABAM2, BAG3, BAIAP2, BAZ2B, BBC3, BCAS4, BCAT1, BCL11A, BCL2L11, BCOR, BEND5, BEND7, BET1, BEX1, BEX5, BHLHE40, BIN1, BNIP3, BNIP3L, BORCS6, BRAF, BRD8, BRD9, BRI3, BRIP1, BRIX1, BTBD17, BTG1, C11orf68, C14orf93, C18orf21, C1QA, C1orf115, C1orf54, C2CD2, C3, C3AR1, C5orf22, C9orf85, CA10, CA11, CA12, CA14, CA2, CA9, CACNA1D, CACNB2, CADM4, CADPS2, CALN1, CAP2, CARD19, CARM1, CASKIN1, CAV1, CAV2, CAVIN1, CBR3, CBY1, CC2D2A, CCDC136, CCDC137, CCDC144A, CCDC22, CCDC51, CCDC85B, CCDC86, CCDC91, CCK, CCN4, CCNA2, CCNB1, CCNF, CCT5, CD14, CD164, CD44, CD63, CD82, CD84, CD9, CD93, CDC23, CDC25A, CDC26, CDC6, CDC7, CDCA2, CDH18, CDO1, CDON, CDYL2, CEBPB, CEBPD, CEBPG, CECR2, CELF4, CELF5, CENPM, CENPN, CENPU, CENPV, CENPW, CENPX, CEP131, CEP295, CEP63, CEP72, CFAP96, CFI, CFL2, CGREF1, CHADL, CHAF1A, CHD1L, CHD5, CHD6, CHEK1, CHERP, CHGA, CHI3L2, CHMP1B, CHMP2A, CHN1, CHPF, CHPF2, CHRD, CHRDL2, CHST1, CHST8, CHSY1, CHTF18, CIART, CISD3, CIT, CITED2, CITED4, CKAP2L, CKLF, CKMT1A, CKS1B, CLBA1, CLDN10, CLDN5, CLDND1, CLEC2B, CLEC3B, CLIP3, CLN8, CLPTM1, CLSPN, CMAS, CMTM5, CMTM6, CMTR1, CNIH4, CNN2, CNOT4, CNOT6L, CNR1, CNRIP1, COA4, COA7, COL15A1, COL16A1, COL1A1, COL27A1, COL6A1, COL6A2, COL9A3, COMMD10, COMMD5, COPB2, COPS3, COX18, COX6A1, COX6C, COXFA4L2, CPLANE1, CPLX1, CPSF3, CPVL, CPXM1, CRABP2, CREG2, CREM, CRYM, CSAD, CSNK1G2, CSPG5, CSPP1, CTH, CTHRC1, CTNNA2, CTNNBIP1, CTSK, CTSZ, CX3CR1, CXCL14, CXCL8, CYTL1, DBI, DBP, DCAF10, DCAF17, DCAF4, DCC, DCHS2, DCLRE1C, DCTPP1, DCUN1D2, DCX, DDAH1, DDHD1, DDIT3, DDIT4, DDOST, DDRGK1, DDT, DDX10, DDX51, DEPDC1B, DEPP1, DGAT2, DGKH, DHCR24, DHFR, DHPS, DHX34, DIRAS1, DIRAS2, DLEU7, DLG2, DLL3, DLX1, DMWD, DNAAF10, DNAJA4, DNAJB1, DNAJC12, DNAJC9, DNASE1L2, DOC2A, DOCK10, DOK1, DOLPP1, DSCAML1, DSCC1, DTYMK, DUSP1, DUSP26, DYNC1I1, DYNC2I1, EARS2, EBP, EBPL, ECE1, ECHDC1, ECSCR, EDRF1, EEF1AKMT3, EEF1E1, EEIG1, EEPD1, EFNA1, EFNB3, EFR3B, EGLN1, EGLN3, EHD2, EIF1, EIF3L, EIF4EBP2, ELAVL2, ELL2, EMCN, EMILIN1, EN2, ENDOG, ENHO, ENO2, ENTPD1, ENTREP2, EPAS1, EPB41L3, EPHB6, EPHX4, EPM2AIP1, EPS8L2, ERAP2, ERBB3, ERMP1, ERO1A, ERRFI1, ESAM, ESPN, ETNK2, ETV1, ETV6, EXO5, EXOSC3, FAABTP, FAIM, FAM111A, FAM133A, FAM135B, FAM13A, FAM161A, FAM161B, FAM162A, FAM167A, FAM180A, FAM181B, FAM184B, FAM20C, FAM216A, FAM222A, FAM43A, FAM89A, FAM89B, FAM8A1, FANCA, FAT3, FBN3, FBXL16, FBXL2, FCGR3A, FCSK, FEM1C, FEN1, FERMT3, FGF1, FGF11, FGF12, FGFBP3, FGFR1, FGL2, FIBCD1, FIBIN, FLII, FLNC, FLT1, FN3K, FNDC3B, FNIP1, FOSL2, FOXM1, FOXO4, FPR1, FSTL3, FSTL5, FXYD7, FYB1, FYRD1, FZD8, G0S2, GABBR2, GABRB1, GABRB3, GADD45B, GAL, GAL3ST3, GALNT10, GALNT15, GAPDH, GARIN2, GARNL3, GAS2L1, GAS6, GATAD2A, GBA1, GBE1, GDA, GDE1, GDF15, GET3, GFOD1, GFOD2, GFPT2, GGH, GIMAP1, GIMAP4, GIMAP6, GINS2, GLA, GLI1, GLIPR1, GLIS3, GLMN, GLUL, GNG2, GNG7, GNL3L, GNPTG, GNS, GOLGA4, GOLGA8B, GOLGB1, GON4L, GON7, GOT1, GP1BB, GPATCH4, GPD1L, GPD2, GPI, GPN1, GPNMB, GPR17, GPR27, GPR37L1, GPX7, GRID1, GRIK1, GRIN2D, GRPEL2, GRWD1, GSE1, GSG1L, GTF2A2, GTF2B, GTPBP6, GTPBP8, GTSE1, GUCY1B1, GUSB, GYS1, H4C11, HAGH, HAND2, HAUS3, HBA1, HBA2, HBB, HDDC2, HDGFL2, HDHD2, HDHD5, HEATR3, HEBP1, HES5, HES6, HEXA, HHEX, HIC1, HIF1AN, HIF3A, HILPDA, HIVEP3, HK2, HLA-DRB1, HLF, HMGB3, HMGN5, HNRNPA1L3, HNRNPAB, HOPX, HOXC6, HPCAL4, HPF1, HPRT1, HPS1, HPS3, HPS6, HRH1, HS3ST2, HS3ST3A1, HSDL1, HSF4, HSPA1A, HSPA1B, HSPA4L, HSPA5, HSPA6, HSPBP1, HTT, HYAL2, HYCC1, HYI, ICAM2, ICE1, ICMT, ID1, ID2, ID3, IDH1, IDO1, IDUA, IER5L, IFI27, IFI27L1, IFI44L, IFI6, IFIT3, IFRD2, IGF1R, IGFBP2, IGFBP3, IGFBP5, IGFBP7, IL17RB, IL1RN, INAVA, INF2, INHBB, INKA2, INPP1, INPP5D, INSIG2, INTS12, INTS15, INTS3, INTS4, INTS5, INTS7, INTS8, IQSEC3, IRF2BP2, IRS2, IRX1, ITGAE, ITGB4, ITGB8, ITIH5, ITM2A, ITM2C, ITPR2, ITPRIPL1, ITSN2, JAKMIP1, JDP2, JMJD6, JUN, JUNB, KAT6B, KATNAL1, KATNB1, KAZN, KBTBD11, KCND3, KCNE4, KCNJ16, KCNJ3, KCNJ5, KCNJ6, KCNK1, KCNMB3, KCTD12, KCTD17, KDM3A, KDM4C, KDM5B, KDM6B, KIAA0040, KIAA0513, KIF14, KIF18B, KIF26A, KIF9, KLF15, KLF6, KLF9, KLHL42, KLRC3, KPNA5, KPNB1, KPTN, KRCC1, KRT10, L2HGDH, L3MBTL4, LAMP5, LARGE1, LASP1, LDAH, LDHA, LDLR, LDLRAD3, LDOC1, LGALS3, LGALS8, LGR4, LHX9, LIMS1, LIPE, LITAF, LKAAEAR1, LMF1, LMF2, LMNB1, LMNB2, LMO1, LMO7, LNPK, LOC102724023, LONP1, LOX, LOXL2, LRCH2, LRFN1, LRPAP1, LRR1, LRRC20, LRRC7, LRRC8B, LRRN1, LRRTM4, LSM3, LSM6, LTF, LUC7L3, LY6E, LY96, LYPD1, LYSMD2, LZTFL1, LZTS1, LZTS3, MACROH2A2, MAF, MAFF, MAGOHB, MALT1, MANSC1, MAP3K10, MAP6D1, MAPKBP1, MARCHF5, MARK4, MAST3, MBD6, MBNL2, MBNL3, MCAM, MCCC1, MCM2, MCM5, MCM7, MCM8, MCUB, MDFI, MEAK7, MED19, MED26, MEF2C, MELK, METAP1, METRN, METRNL, METTL1, MFSD2A, MGAT5B, MGST2, MICOS10, MIDEAS, MIF, MIMS2, MINDY2, MLLT11, MMADHC, MMD, MMP15, MMP24, MMP9, MNMIP1, MOB3A, MOGS, MORC3, MOSPD3, MPI, MPND, MPPED2, MRPL1, MRPL11, MRPL12, MRPL16, MRPL18, MRPL27, MRPL41, MRPL46, MRPL52, MRPS10, MRPS2, MRPS22, MRPS34, MSH3, MT1X, MTARC1, MTERF3, MTFMT, MTFP1, MTHFS, MTMR12, MTMR2, MTOR, MTPAP, MTRES1, MXI1, MXRA7, MYADM, MYBL2, MYCN, MYH14, MYL9, MYO6, MYOZ3, MYPOP, NAA10, NAA16, NAA20, NAA38, NAALADL2, NAGPA, NALCN, NAMPT, NAP1L2, NAP1L5, NAPB, NAT9, NBPF20, NCAN, NCOA5, NCOR1, NCSTN, NDC1, NDRG1, NDUFA12, NDUFAF1, NDUFAF7, NDUFB1, NDUFB3, NDUFB4, NDUFB6, NDUFB7, NDUFS6, NECAB1, NECTIN1, NEDD4L, NEFH, NEFL, NEFM, NEGR1, NEK7, NELFB, NELL2, NETO2, NEU4, NEURL1, NEURL1B, NEUROD2, NFIA, NFIB, NFIL3, NFIX, NFKBIA, NFKBIB, NGLY1, NHERF1, NIF3L1, NIM1K, NIPSNAP3B, NKAIN2, NKAIN3, NME1, NME5, NMI, NOC4L, NOL3, NOL8, NOP16, NOP56, NOP9, NOTCH3, NPHP3, NPHP4, NPL, NPTX1, NQO1, NR2E1, NR6A1, NRARP, NRF1, NRGN, NRN1, NSG2, NSMCE4A, NSUN6, NT5E, NUBPL, NUDCD2, NUDT15, NUDT3, NUMA1, NUP210, NUP37, NUP50, NUP98, NXPH1, NXPH4, OARD1, OBSL1, OGDHL, OIP5, OLFM1, OLFML3, OLIG1, OLIG2, OLR1, ORAI1, ORC1, ORC6, OSBPL6, OSMR, OSTF1, P2RX7, P4HA1, PACC1, PAK3, PALD1, PANK1, PAPSS2, PAQR4, PAQR8, PARD3, PATL1, PAXX, PBX2, PCDHB5, PCNA, PCOLCE2, PDCD5, PDCL3, PDE1C, PDE6B, PDHX, PDK1, PDLIM4, PDPR, PDZD11, PECAM1, PEG3, PELP1, PENK, PER1, PET100, PEX26, PEX3, PEX5L, PEX7, PFDN2, PFKFB4, PFKP, PGAM1, PGAM5, PGD, PGK1, PGM5, PGP, PHACTR2, PHC1, PHF1, PHF11, PHF5A, PHKB, PHLDA2, PIGA, PIGBOS1, PIGC, PIGN, PIK3CA, PIK3R3, PIMREG, PINX1, PITPNM3, PKD1, PKMYT1, PLAA, PLAT, PLCG2, PLEKHA7, PLEKHA8, PLEKHO2, PLGRKT, PLIN2, PLK2, PLK4, PLLP, PLOD1, PLOD2, PLPPR1, PLXNA3, PLXNB2, PMP22, PNOC, POC1A, POFUT4, POLR1A, POLR1B, POLR2J3, POLR3K, POMZP3, POP5, POSTN, POU2F2, PPDPF, PPFIA4, PPIB, PPIC, PPIH, PPP1R15A, PPP1R16B, PPP1R3B, PPP1R3C, PPP2R3B, PPP4R4, PQBP1, PRC1, PRDM8, PRDX4, PRICKLE1, PRKCH, PRKRIP1, PRMT2IP, PROM1, PRPF19, PRRC2A, PRRC2C, PRRG2, PRRT4, PRRX1, PRTG, PRUNE2, PRXL2B, PSMA3, PSMD6, PSPH, PTPN5, PTPRF, PTPRJ, PTPRK, PTTG1, PTX3, PURB, PUS3, PUSL1, PXMP2, PXMP4, PXYLP1, PYCR2, PYGL, R3HDM1, RAB11FIP2, RAB11FIP3, RAB20, RAB31, RAB3B, RAB3C, RABGAP1L, RAD51, RAD51AP1, RAD51D, RANGAP1, RAP1GAP, RAP1GAP2, RASAL1, RASGRP1, RBAK, RBBP9, RBFOX1, RBM25, RBM38, RBM41, RCAN2, RCBTB1, RCBTB2, RCOR2, REX1BD, RFC2, RGCC, RGS19, RGS2, RGS5, RHOB, RHOBTB1, RIMS4, RINL, RIOK3, RLF, RMC1, RNASEH2A, RNF135, RNF144A, RNF157, RNF166, RNF168, RNF175, RNF180, RNMT, RORA, RPAP2, RPL23A, RPP25L, RPRML, RPS26, RPS6KA2, RRAGD, RRM2, RRN3, RRP1B, RRS1, RSRP1, RSU1, RTCB, RTEL1, RTL10, RTL5, RTL8B, RTN4R, RUNX3, RUSC1, RXRA, RYR2, S100B, S1PR3, SACK1D, SAMHD1, SAP30, SAPCD2, SCARB1, SCD, SCG2, SCG5, SCN2B, SCN3B, SCO2, SCX, SDHAF3, SEC11C, SEC61G, SEL1L3, SELENOM, SELENOV, SELPLG, SEMA5B, SEPTIN14, SERINC2, SERP2, SERPINE1, SERPINI1, SERTAD2, SESN1, SETD1A, SEZ6, SF3A3, SF3B4, SFMBT2, SFXN3, SH3BP2, SH3D19, SH3GL2, SHC4, SHCBP1, SHD, SHISA4, SHISA6, SHISA9, SHMT2, SHROOM4, SHTN1, SIM2, SIVA1, SKP2, SLC15A2, SLC15A4, SLC16A1, SLC16A3, SLC16A9, SLC17A6, SLC17A7, SLC1A6, SLC20A1, SLC22A17, SLC22A4, SLC22A5, SLC25A12, SLC25A36, SLC25A51, SLC27A4, SLC2A1, SLC2A11, SLC2A3, SLC30A7, SLC35B1, SLC38A12, SLC38A5, SLC38A6, SLC39A14, SLC39A3, SLC39A8, SLC3A2, SLC4A10, SLC50A1, SLC52A2, SLC5A3, SLC61A1, SLC6A6, SLC6A8, SLCO2B1, SLIRP, SLITRK1, SLITRK4, SLITRK5, SLU7, SLX9, SMARCC1, SMARCD1, SMIM10L2B, SMIM18, SMIM29, SMIM3, SMOC1, SMUG1, SNAP25, SNCA, SNCB, SNRNP25, SNRPF, SNRPG, SNX22, SNX29, SOBP, SOCS1, SORCS2, SORCS3, SOX1, SOX18, SOX6, SP1, SPAG4, SPAG5, SPATA13, SPATS2, SPC24, SPIDR, SPNS1, SPNS2, SPOCD1, SPOCK2, SPOCK3, SPOP, SPP1, SPRED2, SPRY1, SPSB4, SREBF1, SREK1, SRGAP2B, SRGN, SRPX, SRSF12, SRSF6, SSH3, SSNA1, SSPN, SSTR1, ST18, ST3GAL2, ST8SIA3, STAC2, STAG1, STARD8, STC1, STC2, STEAP3, STK11IP, STK39, STK40, STOM, STON2, STRADA, STX10, STX1A, SVBP, SYN2, SYNCRIP, SYNJ2BP, SYNPR, SYT13, SYT14, SYT4, SYTL2, SYVN1, TACC1, TACC3, TAF10, TAF1A, TAF3, TAF4, TAF5, TAF9B, TAMALIN, TAS2R4, TATDN1, TAX1BP3, TBC1D7, TBXAS1, TCAF2, TCEAL6, TCHP, TCN2, TCOF1, TDRP, TEP1, TET1, TEX30, TFPI, TGFA, TGFBI, TIGD2, TIMM10, TIPARP, TIPE1, TK1, TLCD1, TLE1, TM6SF1, TMC6, TMED8, TMEM100, TMEM117, TMEM119, TMEM132C, TMEM164, TMEM177, TMEM208, TMEM240, TMEM39B, TMEM45A, TMEM60, TMEM63C, TMSB15A, TNFRSF10B, TNFRSF19, TNFRSF6B, TNIK, TNIP1, TNKS2, TNPO1, TOB2, TOMM22, TPGS2, TPI1, TPMT, TPX2, TRAF4, TRAIP, TRAPPC14, TRAPPC3, TRAPPC5, TRIB3, TRIM2, TRIM35, TRNP1, TSEN15, TSG101, TSPAN11, TSPAN12, TST, TTC3, TTC5, TTC9B, TTC9C, TTF1, TTLL7, TTYH1, TUBA4A, TUBGCP4, TUSC1, TWF2, TWIST1, TXNL4B, TYMS, U2AF1L4, UAP1L1, UBE2C, UBE2S, UBE2T, UBE3D, UBIAD1, UBL7, UBN1, UCHL1, UEVLD, UGT8, UHRF1, UNC50, UNC5B, UNC5D, UPF3B, UQCC5, UROS, USF1, USP54, USP6, UTP15, VAMP3, VASH1, VAV2, VAV3, VEGFA, VGF, VLDLR, VPS13C, VPS35L, VPS37A, VPS8, VRK1, VSIG10, VSTM5, VWA5A, VWF, VXN, WASHC5, WDR20, WDR74, WDR77, WDR90, WIPF1, WNK3, WNT7B, WSB1, WWOX, XBP1, XPO7, XXYLT1, YAE1, YBX3, YEATS2, YIPF5, YIPF6, YJU2B, YPEL1, ZBTB1, ZC3HAV1, ZCCHC12, ZCCHC18, ZCCHC2, ZCRB1, ZDHHC14, ZDHHC15, ZDHHC22, ZDHHC6, ZFC3H1, ZFP36, ZFP62, ZFYVE21, ZMPSTE24, ZNF114, ZNF134, ZNF160, ZNF224, ZNF232, ZNF25, ZNF274, ZNF277, ZNF28, ZNF326, ZNF337, ZNF367, ZNF395, ZNF468, ZNF480, ZNF511, ZNF512, ZNF524, ZNF529, ZNF530, ZNF577, ZNF593, ZNF614, ZNF618, ZNF621, ZNF654, ZNF713, ZNF747, ZNF771, ZNF830, ZNF90, ZP3, ZRANB1, ZZEF1

Column: pnas.2424070122.sd01.xlsx-GBM_GeneScoreMatrix-C1_ave
Genes (190): A1CF, ACSM4, ACSM6, ADAMDEC1, ADM, AFM, ANGPTL4, ANKS4B, ASB17, BCKDK, BEST2, BHLHE40, BICDL2, C9, CASP4, CCDC166, CFAP47, CLEC4C, CLPS, CNKSR1, CPXCR1, CRISP1, CTSG, CYP11B2, DCAF8L2, DEFB112, DEFB113, DEFB127, DSG1, EDDM3B, ELANE, FABP2, FAM170B, FAM47B, FCAR, FDCSP, FEZF2, FGF23, FRG2B, FTHL17, FZD10, GBP3, GFRAL, GJD2, GK2, GPHA2, GPR171, H2AC1, HTN3, IFNA7, INHA, INSL3, ISL1, IZUMO3, KCNA4, KERA, KIR2DL3, KIR3DL1, KLRF2, KRT35, KRTAP10-2, KRTAP11-1, KRTAP13-2, KRTAP19-2, KRTAP21-2, KRTAP25-1, KRTAP27-1, KRTAP4-7, KRTAP7-1, KRTAP9-2, KRTAP9-9, LCE1B, LCE1C, LCE2A, LGALS14, LIPF, LIPK, LMNTD2, LRRIQ4, LUM, MAGEA8, MAGEB4, MMP1, MRGPRE, MS4A2, MUC7, MYOZ2, NOL3, NPIPA5, ODAM, OOSP2, OPN1MW2, OR10C1, OR10Z1, OR11L1, OR14C36, OR14I1, OR1C1, OR1G1, OR1K1, OR1N1, OR1Q1, OR2A4, OR2C3, OR2G6, OR2L5, OR2M3, OR2M4, OR2M7, OR2T34, OR2T35, OR2T5, OR2T8, OR4A16, OR4A5, OR4F15, OR4K15, OR4X1, OR51A4, OR51B5, OR51B6, OR51E2, OR51M1, OR51Q1, OR51T1, OR52E2, OR52I2, OR52N1, OR52N4, OR56B1, OR5AR1, OR5D18, OR5F1, OR5J2, OR5M9, OR5V1, OR6K3, OR8D4, OR8H2, OR8H3, OR8J3, OR8K1, OR8K3, OR8K5, OR8S1, OR8U1, OR8U3, OR9A4, PATE3, PCDH15, PCDHB16, PCDHB2, PCDHB8, PDE6C, PGLYRP3, POTED, PRR20B, PRR23B, PRR27, PRTN3, RERGL, SCGB1C2, SERPINB11, SERPINB3, SHMT2, SLC17A4, SLC18A2, SLC6A14, SMCP, SNCG, SPANXN2, SPANXN5, SPATA22, SPINK14, SPRR2D, TCEAL6, TCHH, TEDDM1, TPSG1, TRIM48, TRIM49B, TRIM6, TSHB, TSPAN19, UCP3, UGT1A1, VEGFA, WFDC10A, WFDC11, ZWINT

Column: pnas.2424070122.sd01.xlsx-GBM_PeakMatrix-nearest
Genes (1861): ABCA1, ABCB10, ABCC12, ABCC6, ABHD12B, ACAN, ACCSL, ACHE, ACKR3, ACLY, ACOT11, ACOX3, ACSBG1, ACSL3, ACSL6, ACSM6, ACSS1, ACTG1, ACTL10, ACTL6A, ACTL7B, ACTL8, ACTN2, ACTR10, ACTR2, ACTR3B, ACVR2A, ADAM17, ADAMTS15, ADAMTS17, ADAMTS2, ADAMTS3, ADAMTS7, ADAMTS9, ADAMTSL2, ADCK2, ADCY1, ADCY3, ADCY5, ADCYAP1R1, ADD1, ADD2, ADGRB1, ADGRE5, ADGRG3, ADGRL3, ADM, ADORA1, ADPRS, ADSS1, AEBP1, AFAP1L2, AFDN, AFF1, AFF3, AFTPH, AGAP1, AGFG2, AGK, AGO1, AGO2, AGT, AHNAK, AHNAK2, AHR, AIF1L, AKAP6, AKAP8, AKIRIN2, AKNA, AKT3, ALCAM, ALDOB, ALG5, ALKBH3, ALLC, ALPL, AMBP, AMN, AMOTL2, AMPD3, AMZ1, ANGPTL2, ANGPTL4, ANK2, ANKRD13B, ANKRD33, ANKRD52, ANKRD55, ANKRD62, ANKS3, ANLN, ANO10, ANO6, ANXA1, ANXA2, ANXA2R, ANXA6, AP3D1, APC, APCDD1, APOH, APOL1, APOL4, AQP4, AQP6, ARC, ARFGEF3, ARG1, ARHGAP1, ARHGAP12, ARHGAP22, ARHGAP23, ARHGAP29, ARHGAP31, ARHGAP32, ARHGAP8, ARHGEF16, ARHGEF19, ARHGEF4, ARHGEF6, ARID3A, ARL2BP, ARL4A, ARL4C, ARL4D, ARL5C, ARL6IP4, ARMCX5-GPRASP2, ARRDC2, ARSB, ARSJ, ARTN, ARVCF, ASAH2, ASAP1, ASAP2, ASCC2, ASIC1, ASIC3, ASPG, ASPH, ASS1, ASTN2, ATCAY, ATF1, ATF3, ATG10, ATG101, ATG9B, ATOH8, ATP13A5, ATP1A1, ATP1A2, ATP2A2, ATP2B4, ATP5F1D, ATP6AP2, ATP6V1H, ATRNL1, ATXN1, ATXN7L1, B3GLCT, BAALC, BAAT, BACH2, BAG3, BAIAP2L1, BAIAP3, BAZ1A, BAZ2A, BBS9, BCAN, BCAR1, BCDIN3D, BCKDK, BCL2A1, BCL2L14, BCORL1, BDH1, BEND3, BEST2, BHLHA15, BHLHE40, BHLHE41, BICD2, BID, BIN1, BIN3, BLACAT1, BLCAP, BLOC1S4, BLVRA, BMP7, BMPER, BNIP3, BOC, BOD1, BPGM, BPI, BRD1, BRD7, BRF2, BRINP3, BRSK1, BRSK2, BRWD3, BTBD16, BTBD2, BTG1, C11orf68, C11orf86, C12orf75, C12orf76, C14orf180, C16orf78, C16orf89, C1orf21, C20orf144, C22orf23, C2CD4B, C2CD4D, C2orf72, C3orf80, C4orf51, C8orf48, CA12, CA2, CA9, CABLES1, CABP7, CACHD1, CACNA1E, CACNA1G, CACNA1I, CACNG1, CACNG2, CACNG4, CACNG5, CACTIN, CALM2, CAMK2N2, CAMKK1, CAMKMT, CAPN12, CAPN5, CAPZA2, CARHSP1, CARM1, CATSPERE, CAV1, CAVIN1, CBR4, CBX8, CCDC125, CCDC138, CCDC182, CCDC185, CCDC24, CCDC27, CCDC62, CCDC81, CCDC88C, CCDC89, CCDC90B, CCIN, CCL25, CCN5, CCND1, CCND2, CCNI2, CCNP, CCNY, CCR3, CD101, CD160, CD180, CD2, CD276, CD34, CD44, CD59, CD82, CD8A, CD9, CDC14A, CDC42EP4, CDC7, CDCA2, CDCA4, CDH15, CDH18, CDH2, CDH22, CDH4, CDH5, CDHR1, CDK13, CDK3, CDYL, CEBPD, CELA2B, CELSR2, CENPE, CENPS-CORT, CEP19, CEP295NL, CEP57, CERKL, CES4A, CETN1, CFAP144, CFAP161, CFAP299, CFAP418, CFD, CHAC2, CHADL, CHAF1B, CHD1, CHIA, CHIC2, CHLSN, CHMP6, CHRAC1, CHRNA1, CHRNB4, CHST11, CHST12, CHST3, CHST6, CHST7, CHSY1, CIBAR2, CIC, CIDEA, CIDEC, CIMIP6, CIRBP, CIROZ, CLASP2, CLASRP, CLCN4, CLDN1, CLDN10, CLDN11, CLDN23, CLDN34, CLDN8, CLIC3, CLIP2, CLN8, CLSTN1, CLSTN2, CLVS1, CMAS, CNDP2, CNIH2, CNIH3, CNOT3, CNOT8, CNR1, CNTFR, CNTNAP4, COG7, COL15A1, COL20A1, COL22A1, COL26A1, COL27A1, COL2A1, COL5A1, COL6A1, COL6A2, COL9A2, COL9A3, COLEC11, COPB2, COPRS, COPS8, COQ4, CORO2B, COX18, COX20, COXFA4L2, CP, CPEB2, CPM, CPNE5, CPNE9, CPSF4, CPT2, CRACR2A, CRAT, CRB1, CRB2, CREB3L1, CREB5, CRIM1, CRIP1, CRIP2, CRMP1, CRTAP, CRTC3, CRYAB, CRYBA1, CSDC2, CSF1, CSF3, CSMD1, CSPG4, CSPG5, CSRNP1, CTDSP1, CTDSPL, CTHRC1, CTIF, CTNNBIP1, CTSD, CTSL, CTTNBP2, CUBN, CUX1, CXCR4, CYB561D1, CYBC1, CYGB, CYP1B1, CYP26B1, CYP27C1, CYTH2, DAB2IP, DAD1, DAOA, DAP, DCAF4L2, DCBLD1, DCHS1, DCP2, DCPS, DDAH1, DDIAS, DDX18, DEDD2, DEGS1, DENND1A, DENND3, DERL3, DGKB, DGKD, DGKI, DHX36, DHX8, DIRAS1, DIRAS2, DISC1, DISP1, DKK3, DLG1, DLL3, DLX2, DMBX1, DMPK, DMRT1, DMTN, DNAAF9, DNAH9, DNAJB1, DNAJB12, DNAJB5, DNAJC15, DNASE1L3, DNASE2B, DNLZ, DNPH1, DOCK4, DOK7, DPF1, DPF3, DPH1, DPP6, DPYSL3, DPYSL4, DRD4, DSCAML1, DST, DTNB, DUOXA1, DUS3L, DUSP10, DUSP12, DUSP16, DUSP5, DYNC1H1, DYNC2I2, DYNLL1, DYNLRB1, DYRK1A, EDN1, EDN2, EEF1A2, EEPD1, EFCAB6, EFHB, EFNA3, EFTUD2, EGFR, EGLN3, EHD1, EIF3A, EIPR1, ELANE, ELFN2, ELOC, ELOVL6, EMID1, EMILIN3, EML1, EMP3, EMSY, EN1, EN2, ENC1, ENDOU, ENGASE, ENHO, ENO1, ENO4, ENOX1, EPAS1, EPHA4, EPHB3, EPHX3, EPM2A, ERCC6L2, ERFE, ERG28, ESPNL, ESR2, ESRRB, ESRRG, ETHE1, ETV1, ETV5, EXD3, EXOC3L2, EXOSC10, EYA2, F2RL3, F7, FA2H, FAAP100, FAAP20, FABP3, FABP7, FAM117B, FAM131A, FAM133B, FAM151A, FAM174A, FAM180A, FAM181B, FAM193B, FAM219B, FAM222A, FAM240A, FAM3A, FAM50B, FAM9A, FASTKD3, FAXC, FBLN2, FBN1, FBXL18, FBXL4, FBXO32, FBXO33, FBXO38, FBXO7, FCHO1, FCHSD2, FEM1A, FEM1B, FEM1C, FERMT2, FFAR2, FGD1, FGD4, FGF1, FGF2, FGFR1, FGFR2, FGL2, FHDC1, FHIP1A, FHL3, FIBCD1, FIGN, FLNA, FLNC, FLRT1, FMNL2, FNDC3B, FNDC9, FOS, FOSB, FOSL2, FOXC1, FOXD1, FOXD2, FOXJ1, FOXK1, FOXO6, FRAS1, FREY1, FRZB, FSCN1, FSTL1, FXR2, FXYD3, FXYD6-FXYD2, FYN, G0S2, GABRQ, GADD45B, GADD45G, GAK, GALNT12, GALNT15, GALNT2, GALR1, GAP43, GAPDH, GAREM1, GARIN4, GARRE1, GASK1A, GBE1, GBX1, GBX2, GC, GCFC2, GDNF, GFRA2, GGCT, GHDC, GHRH, GHRHR, GINS1, GJC2, GLCCI1, GLIPR2, GLIS3, GLOD4, GNAQ, GNAS, GNE, GPATCH2L, GPC1, GPER1, GPI, GPM6B, GPNMB, GPR12, GPR137B, GPR17, GPR174, GPR27, GPR61, GPR68, GPRC5A, GPSM2, GPX4, GRAMD1B, GRAMD1C, GRAMD2A, GRAMD4, GRHL2, GRIA3, GRIFIN, GRIK2, GRIK3, GRIK4, GRIN2C, GRIP2, GRK3, GSAP, GSC, GSDME, GSE1, GSX2, GYG1, H1-4, H2AC15, H3C12, HAAO, HACL2, HAO2, HAPSTR1, HAS2, HDAC11, HDAC2, HDDC2, HEATR1, HEATR6, HEBP2, HES1, HES3, HES6, HEYL, HHAT, HIC1, HILPDA, HIP1R, HIVEP2, HK2, HLCS, HMG20A, HMGA1, HMOX1, HNRNPA3, HNRNPF, HPCA, HPCAL1, HPF1, HRC, HRH1, HS6ST1, HSD17B3, HSF4, HTATSF1, HTRA4, HTT, HUNK, HUWE1, IBTK, IER2, IER3, IER5, IFI44, IFITM10, IFNGR2, IGDCC4, IGFBP3, IGFBP5, IGFBP7, IGFN1, IGSF21, IGSF8, IL17D, IL1RAP, IL20RB, IL36R, IL6R, ILKAP, IMPDH1, INO80, INSM1, INSM2, INTS1, INTS3, INTU, IQCH, IQSEC1, IQSEC2, IRAK2, IRF2BP2, IRF2BPL, IRF4, IRX1, ISG15, ISG20, ITGA5, ITGA6, ITGAE, ITGAV, ITGB4, ITGB6, ITM2C, ITPKC, ITPRIPL1, ITPRIPL2, JADE1, JADE2, JAK1, JAKMIP2, JARID2, JDP2, JMJD1C, JPH2, JPH3, JUN, JUP, KANK1, KATNIP, KAZALD1, KAZN, KBTBD11, KCNA10, KCNA2, KCND3, KCNE4, KCNF1, KCNH2, KCNIP3, KCNJ10, KCNJ16, KCNJ9, KCNK3, KCNK9, KCNN1, KCNN2, KCNQ1, KCTD21, KDM2B, KDM4B, KDM6B, KHDRBS3, KIAA0040, KIAA0825, KIAA1549, KIAA1614, KIAA1671, KIAA1958, KICS2, KIF12, KIF13A, KIF18B, KIF19, KIF1B, KIF21B, KIF26A, KIF26B, KIF3C, KLC2, KLF1, KLF11, KLF4, KLF5, KLF6, KLF9, KLHL13, KLHL26, KLHL29, KMT5C, KRABD3, KRT80, KRT83, KY, KYAT3, L2HGDH, LAMA3, LAMA4, LAMA5, LAMB4, LAMC1, LAMC2, LAMTOR5, LANCL2, LAPTM5, LDHAL6B, LDLR, LDLRAP1, LEAP2, LEF1, LEO1, LEP, LGALS9B, LGALSL, LHFPL3, LHX4, LHX9, LIMCH1, LIMD1, LIMK1, LIMS1, LINGO1, LINS1, LIPG, LIPH, LITAF, LMNB1, LMNTD2, LMO2, LMO4, LMTK1, LNPEP, LNPK, LNX1, LPCAT1, LPCAT2, LPIN3, LRCH4, LRFN4, LRGUK, LRIG1, LRP3, LRP5, LRP8, LRPPRC, LRRC39, LRRC4, LRRC45, LRRC4B, LRRC4C, LRRC74A, LRRC75A, LRRK1, LRRTM3, LSM10, LSM8, LSMEM1, LTBP1, LTBP3, LTK, LUZP4, LY6K, LYL1, LYPD1, LZTS2, MAB21L2, MAB21L4, MACF1, MACROH2A1, MAD1L1, MAD2L1, MADCAM1, MAFK, MALSU1, MAMDC2, MAMDC4, MANF, MAP1LC3B, MAP1LC3B2, MAP3K10, MAP3K3, MAP3K4, MAP3K7CL, MAP6, MAP6D1, MAPK7, MAPK8, MAPKAP1, MAPRE2, MAPRE3, MARCKSL1, MAT2A, MATN2, MATR3, MB, MBNL3, MCF2L, MCFD2, MCHR1, MCM5, MDFI, MEAK7, MED13L, MED15, MED9, MEF2A, MEIS3, MELK, METRNL, METTL2B, MEX3B, MFNG, MGAT5B, MGST2, MICALL2, MID1, MIF4GD, MINDY4, MKLN1, MKNK2, MKRN2, MLXIP, MLXIPL, MLYCD, MMD2, MN1, MPRIP, MPV17, MRAS, MRC2, MRGPRX2, MRI1, MROH5, MRPL17, MRPL48, MRPS17, MRPS18A, MRPS23, MRTFA, MSH6, MSMP, MSRA, MSX1, MT2A, MTCL2, MTHFD1L, MTM1, MTMR12, MTMR2, MTSS2, MTX2, MUC4, MVB12B, MXI1, MXRA7, MYBL1, MYBPH, MYBPHL, MYEOV, MYL7, MYO18A, MYO18B, MYO5C, MYO9B, MYOF, MYORG, MYOZ3, MYRFL, MYSM1, MYT1, NAA38, NAIF1, NAMPT, NANOS1, NARS1, NAT10, NAT2, NATD1, NAV1, NAV2, NBEAL2, NCAM1, NCAM2, NCAN, NCAPH, NCKAP5, NCOR2, NDFIP1, NDRG1, NDST1, NDUFV2, NECTIN1, NEIL3, NEK2, NEK6, NEK7, NELFA, NENF, NES, NEU4, NEURL1, NFATC1, NFATC2, NFIA, NFIB, NFIL3, NFKBIA, NGDN, NIBAN1, NID1, NINJ1, NKAIN1, NKAIN3, NKD1, NKX2-2, NKX6-2, NLGN3, NLK, NMUR1, NMUR2, NNMT, NOC4L, NOL3, NOL4L, NOP53, NOS3, NOTCH3, NPAS1, NPAS4, NPBWR2, NPC2, NPS, NPTX2, NPTXR, NR1D1, NR2F1, NR5A1, NRBP2, NRP2, NRSN1, NRSN2, NRXN1, NRXN2, NRXN3, NSG1, NSG2, NT5E, NTMT1, NTN1, NTNG1, NTNG2, NTPCR, NTSR1, NTSR2, NUDT14, NUP35, NWD1, NXPE2, NXPH1, NYNRIN, OAF, OAS1, OBSL1, OCIAD2, ODF1, OGFOD2, OLFM1, OLIG1, OLIG2, OPCML, OPHN1, OR10AD1, OR2S2, OR9Q1, ORAI1, OSBPL5, OSBPL7, OSGIN1, OSTM1, OTOS, OTUD7B, OTULINL, PABIR1, PABPC4L, PADI2, PAK3, PAK4, PALD1, PALM2AKAP2, PAMR1, PAPPA2, PAQR4, PARD3B, PARD6B, PARP11, PAX8, PBX4, PCDHGC5, PCK1, PCMTD2, PCOLCE2, PCP4, PDE1C, PDE8A, PDE9A, PDGFA, PDIA4, PDIA6, PDILT, PDPN, PDZD2, PDZK1IP1, PDZRN4, PEF1, PEPD, PERM1, PEX26, PFDN4, PFKP, PGAP3, PGBDF, PGRMC2, PHC2, PHEX, PHF12, PHF14, PHF19, PHF21B, PHF23, PHLDA1, PHLDA3, PHLPP1, PHPT1, PHRF1, PHTF2, PHYHIP, PI4K2B, PIAS2, PICK1, PID1, PIGP, PIK3R1, PIN1, PIP4K2A, PITX2, PJA2, PKD1L1, PKD2L1, PKIG, PKMYT1, PKN2, PLA2G2C, PLAC1, PLB1, PLCB1, PLCG2, PLD1, PLEC, PLEKHG1, PLEKHG3, PLEKHG5, PLEKHG7, PLEKHH1, PLIN5, PLLP, PLOD1, PLOD2, PLPP1, PLPP7, PLSCR1, PLSCR4, PLXNA1, PLXNA2, PLXNB2, PMEPA1, PMFBP1, PNMA8A, PNMT, PNOC, PNRC1, PODXL, POLR1A, POLR1G, POLR3F, POU2AF2, POU3F1, PP2D1, PPARGC1A, PPCDC, PPCS, PPFIA4, PPFIBP1, PPIF, PPIL4, PPM1B, PPM1F, PPP1CB, PPP1R14A, PPP1R15A, PPP1R18, PPP1R36, PPP1R37, PPP2CB, PRCP, PRDM13, PRDM15, PRDM16, PREX1, PRICKLE2, PRKAG2, PRKAR1A, PRKCE, PRKCZ, PRKD1, PRKD2, PRKG2, PRMT6, PRMT7, PRMT8, PRNP, PROM1, PROX1, PRPF40A, PRR36, PRR5-ARHGAP8, PRRT4, PRRX1, PRSS38, PRSS8, PRTG, PRUNE2, PRXL2B, PSAT1, PSKH2, PSMB7, PTGIS, PTK6, PTK7, PTMA, PTN, PTPDC1, PTPN14, PTPN4, PTPN7, PTPRG, PTPRS, PXDC1, PXDNL, PXYLP1, PYGB, QKI, QPRT, QRFP, QTGAL, QTRT1, RAB10, RAB11FIP4, RAB22A, RAB3B, RAB3GAP2, RAB7B, RAD51B, RALBP1, RALGDS, RANBP2, RAP1GAP, RAP1GAP2, RAP2B, RAPGEF4, RAPSN, RARA, RARG, RASEF, RASGEF1C, RASL11B, RASSF5, RASSF7, RAVER2, RBBP7, RBM47, RBPJ, RCOR2, RCVRN, REST, REV3L, REXO1, RFLNA, RFNG, RFX2, RGL4, RGMA, RGS3, RGS6, RGS8, RHBDL2, RHCG, RHEB, RHOB, RIC8B, RIMS1, RIMS4, RIN3, RINL, RIPK1, RIPOR2, RIT2, RLBP1, RMP64, RND2, RNF103, RNF130, RNF182, RNF220, RNPC3, ROPN1, ROR1, ROR2, RP2, RPL19, RPL38, RPS13, RRBP1, RREB1, RSAD1, RSAD2, RSPRY1, RTKN, RTL10, RTN4IP1, RTN4RL1, RUFY3, RXRA, RYBP, S100A10, S1PR3, SAMD4A, SAPCD2, SART3, SAXO4, SCARA3, SCARA5, SCARB1, SCARB2, SCCPDH, SCD, SCD5, SCMH1, SCN1A, SCN4A, SCN5A, SCN7A, SCO2, SCYL3, SDC1, SDK2, SEC13, SEC14L5, SEC31A, SEC61G, SELPLG, SEMA4C, SEMA5B, SEMA6A, SEPTIN14, SEPTIN5, SEPTIN8, SERP2, SERPINA3, SERPINB8, SERPINE2, SERPINF1, SERPINH1, SESN3, SESTD1, SETD1B, SETD4, SETD7, SEZ6, SFSWAP, SGSM3, SH2B3, SH2D3C, SH2D5, SH2D7, SH3BP2, SH3GLB2, SH3PXD2B, SHB, SHD, SHKBP1, SHMT2, SHROOM1, SIGIRR, SIGLEC1, SIN3A, SIPA1L3, SIRAL1, SIRPA, SIVA1, SIX2, SKI, SLBP, SLC12A2, SLC15A4, SLC16A2, SLC16A3, SLC1A1, SLC1A2, SLC1A3, SLC22A16, SLC25A18, SLC25A4, SLC25A43, SLC28A1, SLC28A3, SLC2A1, SLC2A3, SLC2A4RG, SLC35B4, SLC35F1, SLC35G2, SLC38A11, SLC38A5, SLC38A8, SLC39A14, SLC44A1, SLC44A3, SLC44A5, SLC45A1, SLC47A1, SLC4A2, SLC4A4, SLC4A8, SLC5A12, SLC5A8, SLC5A9, SLC6A1, SLC6A6, SLC7A13, SLC8A1, SLCO2A1, SLCO4A1, SLF2, SLIT1, SLITRK2, SLN, SMAD2, SMAD7, SMAD9, SMARCA2, SMC5, SMCHD1, SMIM1, SMIM24, SMIM29, SMIM3, SMOC1, SMOX, SMS, SMURF2, SNORC, SNRK, SNTA1, SNTG1, SNX10, SNX11, SNX18, SNX22, SNX29, SNX33, SOCS3, SORCS2, SORL1, SOWAHA, SOWAHB, SOX1, SOX13, SOX2, SPAG17, SPAG4, SPARCL1, SPATA12, SPATA19, SPATA2L, SPATA3, SPATA31D4, SPATA6, SPDEF, SPEF1, SPEG, SPIRE1, SPMIP3, SPNS2, SPOCK2, SPP2, SPRED2, SPRY1, SPRY2, SPSB1, SPSB4, SPTLC1, SQOR, SRC, SRCIN1, SRF, SRSF5, SS18, SSC5D, SSH2, ST3GAL1, ST6GAL1, ST6GALNAC2, ST8SIA5, STAC2, STARD4, STARD5, STC1, STC2, STEAP1B, STEAP4, STK11, STK40, STMN4, STMND1, STRA8, STX8, SUB1, SULF2, SUN2, SUSD2, SUSD4, SYN3, SYNDIG1, SYNE3, SYNPO, SYT11, SYT14, SYVN1, TACC1, TADA2B, TALDO1, TANC1, TANC2, TARBP1, TASOR, TATDN1, TBC1D21, TBC1D22A, TBC1D2B, TBCA, TBCD, TBKBP1, TBPL1, TBX15, TBX2, TBXAS1, TCEAL4, TCF15, TCF7L1, TCF7L2, TCIM, TCTN1, TDRP, TENM2, TET3, TEX14, TFCP2L1, TFE3, TFEB, TGM3, THEMIS2, THOC6, THTPA, THY1, TIAM1, TIGD5, TIMM22, TIMM29, TJAP1, TLE1, TLE3, TLN2, TLR9, TM4SF4, TMBIM1, TMC1, TMC7, TMEM100, TMEM102, TMEM108, TMEM11, TMEM115, TMEM119, TMEM120B, TMEM131L, TMEM132B, TMEM161B, TMEM165, TMEM168, TMEM177, TMEM178A, TMEM178B, TMEM181, TMEM182, TMEM184B, TMEM198, TMEM200C, TMEM209, TMEM223, TMEM225B, TMEM230, TMEM247, TMEM250, TMEM253, TMEM259, TMEM38B, TMEM43, TMEM50A, TMEM53, TMEM8B, TMIGD2, TMPRSS2, TMTC2, TMTC4, TMX4, TNFRSF14, TNFSF10, TNN, TNR, TNRC6A, TNS3, TOB1, TOLLIP, TOP2B, TOR2A, TOX2, TP53I11, TP53INP2, TP63, TPP1, TPP2, TPPP, TRA2B, TRABD2B, TRAF3IP2, TRAF4, TRAK1, TRANK1, TRAPPC2, TRAPPC9, TRIB1, TRIM14, TRIM2, TRIM29, TRIM56, TRIM62, TRIM8, TRIM9, TRIO, TRIOBP, TRIP10, TRIT1, TRNP1, TRPM8, TSC22D2, TSC22D3, TSEN15, TSFM, TSHZ2, TSHZ3, TSN, TSPAN13, TSPAN14, TSPAN15, TSPAN17, TSPAN18, TSPAN31, TSPAN4, TSPAN5, TSPAN9, TSPYL5, TSR1, TTC1, TTLL10, TTYH3, TUB, TULP1, TUT7, TXN2, TXNDC5, TXNL4A, TYRO3, UBAC1, UBAP1, UBB, UBE2E1, UBE3C, UBE4B, UBR2, UBTD2, ULK1, UNC13D, UNC5C, UPK2, USP36, USP5, USP51, USP54, UTP14A, VAMP3, VANGL2, VAPA, VASH1, VASH2, VAV2, VDAC1, VDAC2, VDAC3, VEGFA, VGLL3, VMA21, VOPP1, VPS26C, VPS37B, VPS54, VPS9D1, VSTM4, VTCN1, VXN, WARS1, WASF2, WASHC5, WBP1L, WDCP, WDR1, WDR4, WFDC2, WFDC3, WNT10A, WNT11, WNT16, WNT5A, WSCD1, WWP2, XAF1, XG, XKR4, XPO1, XXYLT1, XYLT1, YARS1, YEATS4, YKT6, YPEL5, YWHAH, YWHAQ, YWHAZ, ZBED3, ZC3H7A, ZC3H7B, ZCCHC2, ZCCHC24, ZDHHC4, ZFP36L1, ZFP69B, ZFTA, ZHX2, ZIC5, ZMIZ1, ZMIZ2, ZMYM4, ZMYND8, ZNF100, ZNF207, ZNF219, ZNF251, ZNF326, ZNF366, ZNF415, ZNF423, ZNF473, ZNF496, ZNF516, ZNF518B, ZNF532, ZNF551, ZNF579, ZNF585B, ZNF606, ZNF621, ZNF648, ZNF697, ZNF706, ZNF708, ZNF713, ZNF843, ZNF878, ZNF92, ZNG1E, ZNHIT6, ZP3, ZSCAN1, ZSCAN2, ZSWIM6, ZXDC, ZYX
